Paper: PMC6930778
Gene lists read by software from the paper's tables and supplementary files (Rummagene). Names were converted to human gene symbols, whatever the organism studied; row order is not kept.

Column: BMRI2019-5647902.nxml--Responders
Caption: for the nonresponder and the responder groups, respectively. The identified MEGs are listed in **Table 2**  MEGs identified by the proposed methodSymbolAGFG1CHMIGLL1PELI1PTEN
Genes (8): AFTPH ALOX5 ATG7 LILRB1 MYD88 PRKAB1 PSEN1 VAMP3

Column: BMRI2019-5647902.nxml--Unnamed_3
Caption: for the nonresponder and the responder groups, respectively. The identified MEGs are listed in **Table 2**  MEGs identified by the proposed methodSymbolAGFG1CHMIGLL1PELI1PTEN
Genes (5): AGFG1 CHM IGLL1 PELI1 PTEN
